Paper: PMC7246934
Source: Rummagene, which extracts columns of genes from supplementary tables. Genes are given as human symbols even where the study used another organism, and not in the table's order.

Column: ijms-21-03252.nxml--Target
Caption: or quaternary structures as antibodies, and not primary sequences; or small molecules [4,23,24]. In **Table 2**  Aptamers in preclinical studiesPTK7CD20NucleolinCD33CD117CD123β-arrestin2CXCL12eEF1A1CD30IGHMBAFF-RCD38ANXA2HbS
Genes (9): ANXA2, CD33, CD38, CXCL12, IL3RA, KIT, PTK7, TNFRSF13C, TNFRSF8
